Paper: PMC7970560
Gene lists read by software from the paper's tables and supplementary files (Rummagene). Names were converted to human gene symbols, whatever the organism studied; row order is not kept.

Column: datasheet4.xlsx-Sheet1-Unnamed_0
Caption: Click here for additional data file
Genes (46): ADORA1, ADRA1A, AKT1, BCL2L1, CASP3, CCND1, CCR2, CDK4, CFTR, CNR1, CXCR2, CXCR3, DRD1, EGFR, FGF2, GSK3B, HSP90AA1, HTR1A, ICAM1, IL13, IL1B, IL2, JAK2, JUN, KDR, KIT, MAPK1, MAPK14, MAPK3, MAPK8, MDM2, MMP9, MTOR, NOS2, PIK3CA, PIK3CD, PPARA, PPARG, PRKCA, PTGS2, PTPN11, RPS6KB1, STAT3, SYK, TNF, VEGFA

Column: datasheet3.xlsx-Sheet1-Unnamed_0
Caption: Click here for additional data file
Genes (69): ABCB1, ADORA1, ADORA3, ADRA1A, AGTR1, AKT1, ALK, APP, AR, BCL2L1, CASP3, CCND1, CCR2, CDK4, CFTR, CHEK1, CNR1, CXCR2, CXCR3, CYP19A1, CYP2C9, CYP3A4, DRD1, EGFR, ESR1, ESR2, F2, FGF2, G6PD, GRM5, GSK3B, HSP90AA1, HTR1A, ICAM1, IL13, IL1B, IL2, JAK2, JUN, KDR, KIT, MAPK1, MAPK14, MAPK3, MAPK8, MDM2, MMP9, MTOR, NOS2, NR3C1, OPRD1, PGR, PIK3CA, PIK3CD, PPARA, PPARG, PRKCA, PTGS2, PTPN11, REN, RPS6KB1, STAT3, SYK, TERT, TNF, TRPV1, TYMS, VDR, VEGFA

Column: datasheet1.xlsx-Sheet1-Unnamed_1; datasheet1.xlsx-Sheet1-Unnamed_3; datasheet2.xlsx-Sheet1-Unnamed_2
Caption: Click here for additional data file
Genes (409): ABCB1, ABCB11, ABL1, ACACB, ACKR3, ACLY, ACP1, ACSL3, ACSL4, ADA, ADH1C, ADK, ADORA1, ADORA2A, ADORA2B, ADORA3, ADRA1A, ADSL, AGTR1, AKR1B1, AKR1B10, AKR1C2, AKR1C3, AKR1D1, AKT1, ALDH1A1, ALDH1A2, ALDH3A1, ALK, ALOX5, ALOX5AP, APOA2, APP, AR, ATP12A, ATP1A1, AURKA, AURKB, AVPR1A, BACE1, BCHE, BCL2A1, BCL2L1, CA1, CA12, CA2, CA9, CACNA1C, CALM1, CAPN2, CASP3, CASP7, CBFB, CCKBR, CCNA2, CCNC, CCND1, CCNE1, CCNE2, CCNT1, CCR1, CCR2, CCR3, CD81, CDC25A, CDC25B, CDC45, CDC7, CDK1, CDK16, CDK17, CDK18, CDK2, CDK3, CDK4, CDK5, CDK6, CDK7, CDK8, CDK9, CES1, CES2, CFD, CFTR, CHEK1, CHRM1, CHRM2, CHRNA7, CHUK, CKB, CKM, CKMT1A, CKMT1B, CKMT2, CLK1, CLK2, CLK3, CLK4, CNR1, CNR2, COL27A1, COX4I1, COX5A, COX5B, COX6A2, COX6B1, COX6C, COX7A1, COX7B, COX7C, COX8A, CRHR1, CRYL1, CSF1R, CSNK1E, CTSB, CTSL, CXCR1, CXCR2, CXCR3, CYP17A1, CYP19A1, CYP24A1, CYP2C19, CYP2C9, CYP2D6, CYP3A4, CYP51A1, DGAT1, DHCR7, DHFR, DRD1, DYRK1B, EGFR, EGLN1, ELANE, ELOVL4, EPHA5, ESR1, ESR2, ESRRG, F10, F2, F7, FAAH, FABP1, FABP2, FABP3, FABP4, FABP5, FABP6, FADS1, FADS2, FDFT1, FECH, FFAR1, FGF1, FGF2, FH, FLT3, FNTA, G6PD, GABRA5, GABRB3, GAK, GAMT, GATM, GCK, GINS2, GINS4, GLI1, GLRA1, GLRA2, GLRA3, GLS, GLS2, GLUL, GPBAR1, GPR18, GPR55, GPRC5A, GRB2, GRIA2, GRIN2A, GRM1, GRM5, GSK3A, GSK3B, GUCY1A2, GYS1, HAO1, HCAR2, HCRTR1, HCRTR2, HMGCR, HMOX1, HPSE, HSD11B1, HSD11B2, HSD17B1, HSD17B2, HSD17B3, HSD3B1, HSP90AA1, HTR1A, HTR1B, HTR2B, HTR6, ICAM1, IDO1, IGF1R, IKBKB, IL13, IL1B, IL2, INCENP, INMT, IRAK4, ITGAL, ITK, JAK2, JUN, KCNA3, KCNH2, KDM2A, KDM5C, KDR, KIF11, KIT, LCK, LGALS3, LGALS4, LGALS8, LGALS9, LIMK2, LPCAT1, LSS, MAOB, MAP2K1, MAP3K14, MAP3K8, MAPK1, MAPK10, MAPK11, MAPK14, MAPK15, MAPK3, MAPK7, MAPK8, MAPK9, MCM10, MDM2, MDM4, ME1, ME2, ME3, MET, MGLL, MKNK2, MLNR, MMP9, MT-CO1, MT-CO2, MT-CO3, MTNR1A, MTNR1B, MTOR, NLK, NOS2, NPC1L1, NR0B1, NR1H3, NR1H4, NR1I2, NR1I3, NR3C1, NR3C2, NR4A2, NTRK1, OPRD1, P2RX3, PAK1, PDE10A, PDE2A, PDE3A, PDE3B, PDE4B, PDE4D, PDGFRB, PDPK1, PFKFB3, PGGT1B, PGK1, PGR, PHF8, PIK3CA, PIK3CB, PIK3CD, PIK3CG, PIM1, PIM2, PLA2G1B, PLK1, PLK3, PLK4, POLB, PPARA, PPARD, PPARG, PPM1A, PPP1CC, PREP, PRF1, PRKCA, PRKCB, PRKCE, PRKCG, PRKCH, PRKCQ, PRKDC, PSEN2, PTAFR, PTGER2, PTGER4, PTGES, PTGFR, PTGS1, PTGS2, PTPA, PTPN1, PTPN11, PTPN2, PTPN6, PTPRF, PYGL, RARA, RARB, RARG, RARRES1, RASGRP3, REN, RHAG, ROCK1, ROCK2, RORA, RORC, ROS1, RPS6KA3, RPS6KA4, RPS6KB1, RXRA, RXRB, RXRG, S1PR1, S1PR2, S1PR3, SC5D, SCARB1, SCD, SCN9A, SDHB, SELE, SERPINA6, SERPINB7, SHBG, SHH, SIGMAR1, SIRT2, SLC10A2, SLC16A1, SLC16A12, SLC22A6, SLC28A2, SLC5A1, SLC5A2, SLC6A2, SLC6A3, SLC6A4, SLC6A8, SLC8A1, SLC9A1, SLPI, SMO, SORD, SRD5A1, SRD5A2, STAT3, STK16, SYK, TACR1, TACR2, TBXAS1, TERT, TKT, TNF, TOP1, TOP1MT, TOP2A, TOP2B, TOP3A, TOP3B, TRPV1, TTK, TYMS, TYR, UGT2B7, UPP1, VDR, VEGFA

Column: datasheet2.xlsx-Sheet1-Unnamed_0
Caption: Click here for additional data file
Genes (2432): A2M, AAR2, AARS1, ABAT, ABCA1, ABCA12, ABCA3, ABCA7, ABCB1, ABCB11, ABCB4, ABCB7, ABCC1, ABCC2, ABCC3, ABCC6, ABCC8, ABCC9, ABCG1, ABCG2, ABCG5, ABL1, ABRA, ABT1, ACAD8, ACAD9, ACADM, ACADS, ACADSB, ACADVL, ACAN, ACE, ACE2, ACER3, ACHE, ACIN1, ACKR1, ACO2, ACOX1, ACOX2, ACP1, ACP5, ACTA1, ACTA2, ACTB, ACTC1, ACTN2, ACTN3, ACVR1, ADA, ADA2, ADAM10, ADAM17, ADAMTS13, ADAMTS2, ADAMTS4, ADAMTSL1, ADAR, ADAT3, ADCY10, ADCY5, ADCY6, ADCY9, ADCYAP1, ADCYAP1R1, ADGRG1, ADH1B, ADH1C, ADIPOQ, ADM, ADNP, ADORA1, ADORA2A, ADORA2B, ADORA3, ADRA1A, ADRA2A, ADRB1, ADRB2, ADSL, AFF2, AFP, AGA, AGER, AGO2, AGPAT2, AGRN, AGT, AGTR1, AGTR2, AHI1, AHSG, AHSP, AIF1, AIFM1, AIMP1, AIMP2, AIRE, AKR1A1, AKR1C2, AKT1, AKT2, AKT3, ALAD, ALB, ALDH18A1, ALDH1A2, ALDH2, ALDH7A1, ALDH9A1, ALDOB, ALG8, ALK, ALMS1, ALOX12, ALOX12B, ALOX5, ALPL, ALPP, ALX3, AMPD1, AMPH, ANG, ANGPT1, ANGPT2, ANK3, ANKH, ANKRD1, ANKRD12, ANKRD26, ANKRD50, ANKS6, ANO1, ANO3, ANPEP, ANTXR1, ANXA1, ANXA2, ANXA5, AOPEP, AP1S2, AP2M1, AP3B2, APC, APEX1, APLN, APOA1, APOC2, APOD, APOE, APOH, APP, APRT, APTX, AQP1, AQP2, AQP4, AQP5, AR, AREL1, ARG1, ARHGDIA, ARHGEF10, ARHGEF4, ARID1A, ARL6IP1, ARSA, ARSB, ARSG, ARSH, ASAH1, ASAH2, ASIC1, ASIC2, ASL, ASPH, ASPRV1, ATAD1, ATF3, ATF6, ATG16L1, ATP12A, ATP13A2, ATP1A2, ATP1A3, ATP1B1, ATP1B2, ATP2A1, ATP2A2, ATP2B4, ATP2C1, ATP4A, ATP5F1E, ATP6V0A2, ATP6V1A, ATP7A, ATP8B1, ATPAF2, ATR, ATRIP, ATRX, ATXN2, AURKB, AUTS2, AVP, AVPR1B, B2M, B4GALNT2, B4GALT1, B4GALT7, B9D1, B9D2, BACE1, BAHD1, BAK1, BAMBI, BAP1, BAX, BAZ1B, BBS1, BBS2, BBS9, BCHE, BCL10, BCL2, BCL2A1, BCL2L1, BCL2L13, BCL3, BCL6, BCOR, BCR, BCS1L, BDKRB2, BDNF, BECN1, BGLAP, BGN, BID, BIN1, BIRC5, BLZF1, BMAL1, BMP1, BMP2, BMP4, BMP6, BMP7, BMPR2, BNIP3L, BOLA3, BPI, BPIFA1, BRAF, BRAT1, BRCA1, BRCA2, BSCL2, BSG, BTD, BTLA, C1D, C1QBP, C1R, C1S, C3, C3AR1, C4A, C4B, C5, C5AR1, C7, CA1, CA2, CA4, CABIN1, CACNA1A, CACNA1B, CACNA1C, CACNA1H, CACNB1, CACNB4, CADM1, CALB2, CALCA, CALR, CAMP, CANT1, CANX, CAPN1, CAPN3, CARD9, CARM1, CASK, CASP1, CASP12, CASP14, CASP2, CASP3, CASP4, CASP8, CASP9, CASQ2, CASR, CAT, CAV1, CAV3, CAVIN1, CBS, CC2D1A, CC2D2A, CCDC78, CCK, CCKAR, CCKBR, CCL1, CCL11, CCL13, CCL17, CCL18, CCL2, CCL20, CCL22, CCL26, CCL27, CCL3, CCL4, CCL5, CCL7, CCL8, CCM2, CCN1, CCN2, CCND1, CCR1, CCR2, CCR3, CCR5, CCR6, CCR7, CCS, CCT3, CD14, CD163, CD177, CD19, CD2, CD209, CD247, CD27, CD274, CD28, CD2AP, CD33, CD34, CD36, CD38, CD3D, CD4, CD40, CD40LG, CD44, CD47, CD5, CD55, CD59, CD68, CD69, CD79A, CD80, CD81, CD83, CD86, CD8A, CDC25C, CDC42, CDC45, CDC6, CDH1, CDH15, CDH2, CDH23, CDH3, CDH5, CDK20, CDK4, CDKN1A, CDKN1B, CDKN1C, CDKN2A, CDKN3, CDT1, CDX2, CEACAM5, CEBPB, CEBPD, CEL, CELF1, CEP152, CEP290, CERS1, CERS3, CES1, CFAP410, CFH, CFI, CFL1, CFP, CFTR, CGB3, CHAT, CHCHD2, CHD2, CHD6, CHD7, CHD8, CHD9, CHEK1, CHGA, CHKA, CHKB, CHN1, CHPT1, CHRD, CHRM1, CHRM2, CHRM3, CHRNA1, CHRNA7, CHRNA9, CHRNE, CHST3, CIITA, CISH, CKB, CKM, CKMT2, CLCF1, CLCN2, CLCN5, CLCN7, CLDN3, CLDN4, CLEC12A, CLEC3B, CLEC4A, CLEC7A, CLIP1, CLN3, CLN6, CLTC, CLTRN, CLU, CMA1, CNBP, CNKSR2, CNR1, CNR2, CNTNAP1, CNTNAP2, COG7, COL11A1, COL11A2, COL17A1, COL18A1, COL1A1, COL1A2, COL2A1, COL3A1, COL5A1, COL5A2, COL6A1, COL6A2, COL6A3, COL7A1, COL9A1, COL9A2, COL9A3, COLQ, COMT, COPA, COQ2, COQ3, COQ5, COQ7, COQ8B, COQ9, COX10, COX15, COX20, COX4I1, COX4I2, COX5A, COX6B1, COX7B, COX8A, CP, CPOX, CPS1, CPT1A, CPT1B, CPT1C, CPT2, CR1, CR2, CRAT, CRBN, CREB1, CREB3L1, CREBBP, CRH, CRHR1, CRHR2, CRIPT, CRK, CRKL, CRLF1, CRLF2, CRP, CRYAA, CRYAB, CS, CSAD, CSF1, CSF1R, CSF2, CSF2RA, CSF2RB, CSF3, CSF3R, CSNK1D, CSNK2A1, CSRP1, CST3, CSTB, CTCF, CTDP1, CTLA4, CTNNB1, CTNND1, CTRL, CTSA, CTSC, CTSD, CTSE, CTSG, CTSH, CTSK, CTSL, CTSS, CTTN, CUL1, CX3CR1, CXADR, CXCL1, CXCL10, CXCL11, CXCL12, CXCL2, CXCL5, CXCL6, CXCL8, CXCL9, CXCR1, CXCR2, CXCR3, CXCR4, CYBA, CYBB, CYCS, CYFIP2, CYP17A1, CYP19A1, CYP1A1, CYP1A2, CYP1B1, CYP2B6, CYP2C19, CYP2C9, CYP2D6, CYP2E1, CYP3A4, CYP4F22, CYP7A1, CYP7B1, DAB2, DACT3, DAD1, DAG1, DARS2, DBH, DCAF8, DCN, DCTN1, DCX, DDC, DDIT3, DDIT4, DDX1, DDX39B, DDX3X, DDX5, DEFA1, DEFB1, DEFB103B, DEFB4A, DEPTOR, DERL2, DES, DGUOK, DHCR7, DHDDS, DHFR, DHODH, DHPS, DICER1, DKC1, DKK1, DLD, DLG1, DLG4, DLL1, DLST, DMBT1, DMD, DMTN, DNAAF1, DNAAF5, DNAH8, DNAI1, DNAJB1, DNAL1, DNASE1, DNM1, DNM1L, DNM2, DNMT1, DNMT3A, DNTT, DOCK8, DOK7, DPAGT1, DPP4, DPP6, DPYSL5, DRD1, DRD2, DRD4, DRD5, DSP, DSPP, DST, DUSP1, DYNC1H1, DYNC1I2, DYNLL1, DYSF, EBF3, ECE1, ECHS1, ECM1, EDN1, EDNRA, EDNRB, EEF2K, EFEMP2, EFNB2, EFS, EFTUD2, EGF, EGFR, EGLN1, EGR2, EHMT1, EIF2AK3, EIF2B5, EIF2S3, EIF3G, EIF4E, EIF4EBP1, EIF4G1, EIF6, ELANE, ELAVL1, ELAVL4, ELMO1, ELMOD2, ELN, EMD, EMP2, ENG, ENGASE, ENO1, ENO2, ENPP1, ENPP2, ENPP6, ENTPD1, EOMES, EP300, EPAS1, EPHA4, EPHX1, EPHX2, EPO, EPOR, EPRS1, EPX, ERBB2, ERBB3, ERBB4, ERCC4, ERCC5, ERCC6, ERCC8, ERF, ESM1, ESR1, ESR2, ETFA, ETFB, ETFDH, ETV5, ETV6, EVC, EYA1, EZH2, EZR, F10, F12, F2, F2R, F2RL1, F2RL2, F3, F5, F8, FAAH, FABP4, FABP6, FADS1, FAM20C, FANCA, FANCB, FANCC, FANCD2, FANCG, FANCL, FAS, FASLG, FASN, FAT1, FBLN5, FBN1, FBP1, FBP2, FBXO3, FBXW7, FCER2, FCGR1A, FCGR2A, FCGR2B, FCGR3A, FEN1, FGA, FGD4, FGF1, FGF10, FGF2, FGF23, FGF7, FGF8, FGF9, FGFR1, FGFR2, FGFR3, FGFR4, FGR, FH, FHL1, FHL5, FIP1L1, FKBP10, FKBP1B, FKBP4, FKBP5, FKRP, FKTN, FLAD1, FLG, FLII, FLNA, FLNB, FLNC, FLT1, FLT3, FMN1, FMN2, FMO3, FMOD, FMR1, FN1, FNDC5, FOLR1, FOS, FOSB, FOSL1, FOXC2, FOXL2, FOXM1, FOXO1, FOXO3, FOXP2, FOXP3, FPR1, FST, FTH1, FTL, FTO, FUCA1, FURIN, FUS, FUT9, FXN, FXYD1, FYN, G6PC1, G6PC3, G6PD, GAA, GABARAP, GABBR1, GABBR2, GABPA, GABRA1, GABRA5, GABRA6, GABRB2, GABRB3, GABRD, GABRG2, GAD1, GAD2, GAL, GALNS, GALNT3, GAMT, GAN, GAPDH, GAR1, GARS1, GAS1, GAST, GATA1, GATA2, GATA4, GATA6, GATAD2B, GBA1, GBE1, GC, GCG, GCH1, GCK, GCLC, GDAP1, GDF5, GDNF, GEMIN4, GFAP, GFPT1, GGA2, GGA3, GGCX, GGT1, GH1, GHRH, GHRL, GIGYF2, GJA1, GJA5, GJB1, GJB2, GJB6, GJC2, GLA, GLB1, GLDC, GLI2, GLI3, GLP1R, GLRA3, GLRB, GLRX, GLRX5, GLS, GLS2, GLUL, GM2A, GMNN, GNAI2, GNAI3, GNAS, GNB1, GNB3, GNG2, GNLY, GNPTAB, GNRH1, GNRHR, GOT1, GOT2, GP1BA, GP6, GPBAR1, GPC1, GPC3, GPD1, GPHN, GPR32, GPR35, GPT, GPX1, GPX4, GRB2, GRIA1, GRIA2, GRIK2, GRIN2A, GRIN2B, GRM5, GRN, GSDMD, GSK3B, GSN, GSR, GSS, GSTA1, GSTA2, GSTA3, GSTA4, GSTM1, GSTM3, GSTO1, GSTO2, GSTP1, GSTT1, GSTZ1, GTF2I, GTF2IRD1, GUCY2C, GUSB, GYPA, GYPC, GYS1, GZMA, GZMB, H1-4, H2AC18, H2AC7, H2AX, H4C1, H4C11, H4C12, H4C13, H4C14, H4C15, H4C2, H4C3, H4C5, H4C6, H4C8, H4C9, H6PD, HABP2, HADH, HADHA, HADHB, HAMP, HAO1, HAS1, HAVCR2, HAX1, HBA1, HBA2, HBB, HBE1, HBG2, HCCS, HCK, HCN1, HCN4, HCRT, HCRTR1, HDAC2, HDAC4, HDAC8, HDAC9, HDC, HECTD2, HELLS, HEXA, HEXB, HFE, HGF, HGS, HIF1A, HLA-A, HLA-B, HLA-C, HLA-DPB1, HLA-DQA1, HLA-DQB1, HLA-DRB1, HLA-E, HLA-G, HLCS, HMBS, HMGA2, HMGB1, HMGCL, HMOX1, HMOX2, HNF1A, HNF4A, HNMT, HNRNPA1, HNRNPC, HNRNPH2, HOXA1, HP, HP1BP3, HPX, HRAS, HRH1, HRH2, HSD11B2, HSD17B10, HSP90AA1, HSP90AB1, HSPA12B, HSPA14, HSPA1A, HSPA1B, HSPA1L, HSPA4, HSPA5, HSPA6, HSPA8, HSPA9, HSPB1, HSPD1, HSPG2, HSPH1, HTR1A, HTR1B, HTR1D, HTR2A, HTR2B, HTR2C, HTR3A, HTR4, HTRA2, HTT, HUWE1, HYAL1, HYAL2, HYDIN, IARS2, IBSP, ICAM1, ICAM2, ICAM3, ICOSLG, IDE, IDH1, IDH2, IDH3A, IDO1, IDS, IFIH1, IFITM3, IFNA1, IFNA2, IFNAR1, IFNB1, IFNG, IFNGR1, IFNGR2, IFT122, IFT140, IFT172, IFT20, IFT80, IFT81, IFT88, IGF1, IGF1R, IGF2, IGF2R, IGFBP1, IGFBP3, IGHMBP2, IHH, IKBKB, IKBKG, IKZF1, IL10, IL10RA, IL10RB, IL11, IL12A, IL12B, IL12RB1, IL13, IL15, IL17A, IL17F, IL18, IL18R1, IL18RAP, IL1A, IL1B, IL1R1, IL1R2, IL1RAP, IL1RN, IL2, IL22, IL22RA2, IL27, IL2RA, IL2RB, IL3, IL33, IL36G, IL3RA, IL4, IL4R, IL5, IL6, IL6R, IL6ST, IL7, IL7R, IL9, ILK, IMMT, INA, INHA, INHBA, INPPL1, INS, INSR, INVS, IQGAP1, IRAK1, IRAK3, IREB2, IRF1, IRF3, IRF6, IRF7, IRF8, IRS1, ISG15, ITGA3, ITGA4, ITGA9, ITGAE, ITGAL, ITGAM, ITGAV, ITGAX, ITGB2, ITGB3, ITLN1, ITSN1, IVD, IVNS1ABP, JAG1, JAK2, JAK3, JMJD1C, JMJD6, JPH3, JRK, JUN, JUNB, JUP, KANK1, KCNA1, KCNA2, KCNA4, KCNA5, KCNAB1, KCNAB2, KCNB1, KCND2, KCND3, KCNE1, KCNH2, KCNJ1, KCNJ10, KCNJ11, KCNJ12, KCNJ5, KCNJ8, KCNK2, KCNQ1, KCNQ2, KCTD17, KDM4C, KDM5B, KDM5C, KDR, KEAP1, KHDRBS1, KHSRP, KIDINS220, KIF11, KIF1A, KIF1B, KIF3A, KIT, KITLG, KL, KLF2, KLF5, KLK1, KLK3, KLKB1, KLRG1, KLRK1, KMT2A, KMT5A, KNG1, KNL1, KPNA2, KPNB1, KRAS, KRIT1, KRT1, KRT10, KRT13, KRT14, KRT16, KRT17, KRT18, KRT19, KRT2, KRT4, KRT5, KRT6A, KRT6B, KRT7, KRT8, KRT86, KRT9, KYNU, LACTB, LAMA1, LAMA2, LAMA3, LAMA4, LAMB1, LAMB2, LAMB3, LAMC2, LAMP1, LAMP2, LARP6, LATS2, LBP, LBR, LCN1, LCN2, LDB3, LEP, LEPR, LFNG, LGALS3, LGALS4, LGALS7, LIF, LIFR, LIMK1, LIPA, LIPC, LITAF, LMNA, LMOD3, LONP1, LORICRIN, LOX, LPA, LPL, LPO, LPP, LRBA, LRP1, LRP2, LRP4, LRP5, LRP8, LRRC56, LRRK2, LSG1, LTA, LTB, LTB4R, LTBP2, LTBP3, LTBP4, LTF, LUC7L2, LY86, LY96, LYN, LYVE1, LYZ, MADD, MAG, MAN1B1, MAN2B1, MAOA, MAOB, MAP1B, MAP1LC3B, MAP2K3, MAP2K7, MAP3K1, MAP3K5, MAP4K4, MAPK1, MAPK11, MAPK14, MAPK3, MAPK8, MAPKAPK2, MAPT, MARS1, MARVELD3, MASP1, MASP2, MATN1, MATR3, MAX, MB, MBL2, MBNL1, MBP, MBTPS2, MC2R, MC4R, MCCC1, MCEE, MCF2, MCL1, MCM2, MCM4, MCM5, MCOLN1, MDH2, MDM2, MECP2, MED12, MED23, MEGF10, MEIS1, MEOX1, MESP2, MET, METTL23, MFN1, MFN2, MGAM, MGAT2, MGME1, MGP, MIA2, MICB, MIF, MKKS, MKS1, MLH1, MLST8, MLXIPL, MLYCD, MMAB, MMACHC, MMADHC, MMD, MME, MMP1, MMP13, MMP14, MMP2, MMP28, MMP3, MMP8, MMP9, MMUT, MOG, MORC2, MPC1, MPL, MPO, MPP2, MPV17, MPZ, MRAP, MRC1, MROH7, MRPL36, MRPS26, MSH2, MSLN, MSN, MSRA, MST1R, MSTN, MSX1, MSX2, MT2A, MTAP, MTHFD2, MTHFR, MTM1, MTMR2, MTMR3, MTMR6, MTNR1A, MTOR, MTR, MTRR, MUC1, MUC16, MUC2, MUC4, MUC5AC, MUC5B, MUC6, MVK, MX1, MYBPC3, MYC, MYCN, MYD88, MYF6, MYH11, MYH6, MYH7, MYH8, MYL1, MYL2, MYLK, MYLK2, MYO18B, MYOG, MYPN, NAA50, NAB2, NABP1, NAGLU, NAIP, NALCN, NAMPT, NARS2, NAT9, NAV1, NCOA2, NDN, NDRG1, NDST1, NDUFA1, NDUFA11, NDUFA12, NDUFA13, NDUFA2, NDUFA5, NDUFA6, NDUFA8, NDUFA9, NDUFAF1, NDUFAF2, NDUFAF3, NDUFAF4, NDUFAF5, NDUFAF6, NDUFAF8, NDUFB10, NDUFB11, NDUFB3, NDUFB6, NDUFB8, NDUFB9, NDUFC2, NDUFS1, NDUFS2, NDUFS3, NDUFS4, NDUFS5, NDUFS6, NDUFS7, NDUFS8, NDUFV1, NDUFV2, NEB, NECAP1, NECTIN1, NEDD4, NEDD9, NEFH, NEFL, NEK8, NEK9, NELL1, NES, NEU1, NEUROG1, NEXN, NF1, NF2, NFE2L2, NFIX, NFKB1, NFKBIA, NFKBIB, NFKBIL1, NGF, NGFR, NHERF1, NHERF2, NHLRC1, NHP2, NHS, NIPBL, NKX2-1, NKX2-5, NLGN1, NLRC4, NLRP12, NLRP3, NMD3, NNMT, NOD2, NOG, NOLC1, NOP10, NOS1, NOS2, NOS3, NOTCH1, NOTCH2, NOTCH3, NOX1, NPC1, NPC2, NPHP3, NPHP4, NPHS1, NPHS2, NPL, NPPA, NPPB, NPPC, NPR1, NPR2, NPR3, NPS, NPSR1, NPTX2, NPY, NPY1R, NR0B2, NR1H2, NR1H4, NR1I2, NR1I3, NR2C2, NR2F2, NR3C1, NR3C2, NR4A1, NR5A1, NRAS, NRG1, NRP1, NRXN1, NRXN2, NRXN3, NSF, NSL1, NSMCE4A, NSUN2, NT5E, NTF3, NTRK1, NTRK2, NTRK3, NUCLEOLIN, OBSCN, OCLN, ODC1, OFD1, OGA, OGDH, OGT, OLIG2, OPA3, OPRD1, OPRK1, OPRL1, OPRM1, OPTN, ORAI1, ORC1, ORC4, ORC6, OTC, OXT, OXTR, P2RX7, P2RY11, P2RY2, P3H2, P4HB, PAFAH1B1, PAH, PAK1, PAK3, PAPOLG, PAPPA, PAPSS2, PARK7, PARP1, PARS2, PAX7, PAX8, PC, PCCA, PCCB, PCDH19, PCDH8, PCNT, PCSK5, PCSK6, PDCD1, PDCD10, PDE2A, PDE4A, PDE4B, PDE4D, PDE5A, PDGFA, PDGFB, PDGFRA, PDGFRB, PDHA1, PDHX, PDP1, PDPK1, PDPN, PDSS1, PDSS2, PDXK, PDYN, PECAM1, PENK, PEPD, PER2, PES1, PET117, PF4, PFN1, PGF, PGPEP1, PGR, PHEX, PHOX2B, PI3, PIAS1, PICALM, PIGN, PIK3C2A, PIK3C2B, PIK3C3, PIK3CA, PIK3CB, PIK3CD, PIK3CG, PIKFYVE, PINK1, PIP5K1C, PITX2, PKD1, PKD2, PKLR, PKM, PKP1, PLA2G10, PLA2G1B, PLA2G2A, PLA2G4A, PLA2G6, PLA2G7, PLAGL1, PLAT, PLAU, PLAUR, PLCB1, PLCB4, PLCE1, PLCG1, PLEC, PLEK, PLG, PLIN1, PLOD1, PLOD2, PLP1, PLTP, PLXNA2, PML, PMM1, PMP2, PMP22, PMS2, PNKD, PNLIP, PNN, PNOC, PNPT1, PODXL, POGZ, POLG, POLG2, POMC, POMT2, PON1, PON2, PON3, POR, POU3F1, PPAN, PPARA, PPARG, PPARGC1A, PPBP, PPIB, PPIG, PPM1D, PPP1R12A, PPP2CA, PPP3CA, PRDM16, PRDX1, PRDX2, PRDX3, PRDX4, PRDX5, PRDX6, PREP, PRF1, PRKAA1, PRKAA2, PRKAR1A, PRKCA, PRKCB, PRKCSH, PRKD2, PRKG1, PRKN, PRL, PRNP, PROC, PROCR, PRODH, PROK2, PROX1, PRPF8, PRPH, PRPS1, PRPS1L1, PRR5, PRRT2, PRRX1, PRSS1, PRSS2, PRSS8, PRTN3, PRX, PSAP, PSEN1, PSEN2, PSMA1, PSMA2, PSMA6, PSMA7, PSMB1, PSMB4, PSMB5, PSMB8, PSMB9, PSMC2, PSMC4, PSMC6, PSMD12, PSMD14, PSMD2, PSMD4, PSMD5, PSORS1C1, PSPH, PTBP1, PTCH1, PTEN, PTGDR, PTGER3, PTGER4, PTGS1, PTGS2, PTH, PTH1R, PTHLH, PTK2, PTK2B, PTK7, PTMA, PTPMT1, PTPN1, PTPN11, PTPN12, PTPN6, PTPRC, PTPRD, PTPRU, PTX3, PUF60, PVALB, PVR, PXN, PYGM, QPRT, RAB26, RAB35, RAB3GAP1, RAB7A, RAB7B, RAC1, RAD21, RAD51, RAE1, RAF1, RAG1, RAG2, RAN, RAP1A, RAP1B, RAPGEF3, RARB, RASGRP2, RBFOX3, RBP1, RBP4, RBX1, RDX, REG3A, REL, RELA, RELB, RELN, REN, RET, REV3L, RFC2, RFK, RGS2, RHD, RHEB, RHNO1, RHOA, RHOB, RHOBTB2, RHOD, RICTOR, RIGI, RILP, RIN2, RIPK2, RIPK3, RNASE3, RNF13, RNF168, RNF216, RNF220, ROBO4, ROCK1, ROCK2, RORA, RORC, RPA1, RPGR, RPL11, RPL35, RPL5, RPL6, RPL7A, RPS14, RPS19, RPS20, RPS24, RPS26, RPS27A, RPS3A, RPS6, RPS6KA1, RPS6KB1, RPTOR, RRM2B, RTN4, RUNX1, RUNX2, RUNX3, RXRB, RYR1, RYR2, S100A10, S100A12, S100A4, S100A8, S100A9, S100B, S1PR3, SAA1, SAA2, SACM1L, SAMD9, SARS1, SAT1, SCARB1, SCARB2, SCGB1A1, SCGB3A2, SCN11A, SCN1A, SCN1B, SCN2A, SCN3A, SCN3B, SCN4A, SCN5A, SCN8A, SCNN1A, SCNN1B, SCNN1G, SCRIB, SCT, SDC1, SDCBP, SDHA, SDHAF1, SDHAF2, SDHB, SDHC, SDHD, SELE, SELENON, SELENOP, SELL, SELP, SEMA3E, SEPTIN4, SEPTIN9, SERPINA1, SERPINA12, SERPINA3, SERPINA4, SERPINA7, SERPINB1, SERPINB2, SERPINC1, SERPINE1, SERPINE2, SERPINF1, SERPINF2, SERPING1, SERPINH1, SETBP1, SETD2, SETD5, SETX, SFTPA1, SFTPA2, SFTPB, SFTPC, SFTPD, SGCD, SGK1, SH2B3, SH2D1A, SH3TC2, SHBG, SHC1, SHH, SI, SIGIRR, SIGMAR1, SIK1, SIM1, SIN3A, SIRT1, SIRT2, SIRT3, SKP1, SKP2, SLAMF1, SLC10A1, SLC10A2, SLC11A1, SLC11A2, SLC12A1, SLC12A3, SLC12A6, SLC13A3, SLC17A5, SLC17A6, SLC17A7, SLC18A2, SLC18A3, SLC19A3, SLC1A1, SLC1A2, SLC1A3, SLC20A2, SLC22A3, SLC22A4, SLC22A5, SLC22A6, SLC25A11, SLC25A13, SLC25A15, SLC25A24, SLC25A3, SLC25A4, SLC25A46, SLC25A6, SLC26A1, SLC26A4, SLC27A1, SLC27A4, SLC2A10, SLC2A13, SLC2A4, SLC2A6, SLC30A1, SLC35A1, SLC35A2, SLC35A3, SLC35C1, SLC40A1, SLC4A1, SLC4A2, SLC4A4, SLC4A8, SLC51A, SLC5A5, SLC5A6, SLC5A7, SLC6A19, SLC6A2, SLC6A3, SLC6A4, SLC6A8, SLC6A9, SLC7A5, SLC9A3, SLCO1B1, SLIT1, SLIT3, SLPI, SMAD1, SMAD2, SMAD3, SMAD4, SMAD7, SMARCA2, SMARCA4, SMARCB1, SMARCC1, SMARCC2, SMC1A, SMC3, SMG1, SMN1, SMN2, SMPD1, SMPD2, SMPD3, SMPD4, SNAI2, SNAP25, SNCA, SNRPB, SNRPD1, SNRPD3, SNRPN, SNU13, SNX12, SNX9, SOAT1, SOCS1, SOCS2, SOCS3, SOD1, SOD2, SOD3, SORCS1, SORL1, SOST, SOX10, SOX17, SOX18, SOX2, SOX4, SOX5, SOX9, SP110, SPAG6, SPARC, SPG7, SPHK1, SPI1, SPINK1, SPINT2, SPP1, SPR, SPTA1, SPTB, SPTBN1, SPTLC2, SQSTM1, SRC, SRD5A1, SREBF1, SRM, SRP54, SRP72, SRSF1, SRSF2, SRSF3, SSH1, SST, ST3GAL3, STAC3, STAR, STAT1, STAT2, STAT3, STAT5A, STAT5B, STAT6, STC1, STK11, STK33, STK36, STK39, STOM, STRADB, STX1A, STXBP1, SUCLA2, SUCLG1, SUFU, SULT1A3, SULT2B1, SUMF1, SUOX, SURF1, SYK, SYNC, SYNE1, SYNGAP1, SYNJ2, SYNM, SYT1, SYT7, SYT9, TAC1, TACR1, TACR2, TACR3, TAGLN, TAOK3, TAP1, TARDBP, TBCD, TBCE, TBK1, TBL1X, TBL2, TBX1, TBX21, TBX4, TBX6, TCF20, TCF7, TCIRG1, TCN2, TCOF1, TCTN2, TECR, TEF, TEK, TEKT3, TERT, TF, TFAM, TFF3, TFPI, TFPI2, TFRC, TG, TGFA, TGFB1, TGFB2, TGFB3, TGFBR1, TGFBR2, TGFBR3, TGIF1, TGM1, TGM2, TH, THAP1, THBD, THBS1, THPO, THY1, TIA1, TIAL1, TICAM1, TIMM8A, TIMMDC1, TIMP1, TIMP2, TINF2, TIRAP, TJP1, TK2, TKT, TLR1, TLR10, TLR2, TLR3, TLR4, TLR5, TLR6, TLR7, TLR8, TLR9, TMCO6, TMEM106B, TMEM126B, TMEM43, TMEM67, TMPRSS13, TMPRSS2, TNC, TNF, TNFRSF10A, TNFRSF10B, TNFRSF11B, TNFRSF13B, TNFRSF1A, TNFRSF1B, TNFRSF6B, TNFRSF8, TNFSF10, TNFSF11, TNFSF13B, TNFSF4, TNNI3, TNNT1, TNNT2, TOMM40, TOP1, TOR1A, TOR3A, TP53, TPH1, TPI1, TPM2, TPM3, TPMT, TPO, TPP1, TPT1, TRA2B, TRAF3, TRAF6, TRAK1, TRAP1, TRAPPC9, TRDN, TREM1, TREM2, TRH, TRIM24, TRIM32, TRIM8, TRIO, TRIP4, TRIT1, TRMT10C, TRPA1, TRPM1, TRPM8, TRPV1, TRPV2, TRPV3, TRPV4, TRRAP, TSC2, TSC22D3, TSHR, TSPO, TSR2, TTF2, TTN, TTR, TUBA1A, TUBB, TUBB1, TUBB3, TUBB4A, TUFM, TUSC3, TWIST1, TWNK, TXN, TXN2, TXNRD1, TXNRD2, TYK2, TYMP, TYMS, TYR, U2AF1, UBC, UBE2A, UBE3A, UBE3B, UCHL1, UCN, UCP1, UCP2, UGCG, UGT1A1, UGT1A6, UGT1A7, UGT1A9, ULK1, UNC93B1, UPK1A, UQCRC2, UQCRFS1, UQCRQ, USP4, USP6, USP7, USP9X, VAC14, VAMP1, VAMP2, VAMP3, VANGL1, VAPB, VASP, VAV1, VAV2, VCAM1, VCAN, VCL, VCP, VDAC1, VDR, VEGFA, VEGFC, VEGFD, VHL, VIM, VIP, VKORC1, VPS13A, VPS13C, VRK1, VSX1, VWF, WAC, WARS1, WARS2, WASF2, WASHC5, WDR19, WDR35, WDR6, WFS1, WIPI1, WNK1, WNT1, WRNIP1, WT1, WWOX, XDH, XK, XYLT1, YAP1, YARS1, YARS2, YWHAB, YWHAG, ZFPM2, ZIC2, ZIC3, ZMPSTE24, ZMYM2, ZNF23, ZNF318, ZNF469, ZNF80

Column: datasheet2.xlsx-Sheet1-Unnamed_4
Caption: Click here for additional data file
Genes (206): ABCB1, ABCB11, ABL1, ACP1, ADA, ADH1C, ADORA1, ADORA2A, ADORA2B, ADORA3, ADRA1A, ADSL, AGTR1, AKR1C2, AKT1, ALDH1A2, ALK, ALOX5, APP, AR, ATP12A, AURKB, BACE1, BCHE, BCL2A1, BCL2L1, CA1, CA2, CACNA1C, CASP3, CCKBR, CCND1, CCR1, CCR2, CCR3, CD81, CDC45, CDK4, CES1, CFTR, CHEK1, CHRM1, CHRM2, CHRNA7, CKB, CKM, CKMT2, CNR1, CNR2, COX4I1, COX5A, COX6B1, COX7B, COX8A, CRHR1, CSF1R, CTSL, CXCR1, CXCR2, CXCR3, CYP17A1, CYP19A1, CYP2C19, CYP2C9, CYP2D6, CYP3A4, DHCR7, DHFR, DRD1, EGFR, EGLN1, ELANE, ESR1, ESR2, F10, F2, FAAH, FABP4, FABP6, FADS1, FGF1, FGF2, FH, FLT3, G6PD, GABRA5, GABRB3, GAMT, GCK, GLRA3, GLS, GLS2, GLUL, GPBAR1, GRB2, GRIA2, GRIN2A, GRM5, GSK3B, GYS1, HAO1, HCRTR1, HMOX1, HSD11B2, HSP90AA1, HTR1A, HTR1B, HTR2B, ICAM1, IDO1, IGF1R, IKBKB, IL13, IL1B, IL2, ITGAL, JAK2, JUN, KCNH2, KDM5C, KDR, KIF11, KIT, LGALS3, LGALS4, MAOB, MAPK1, MAPK11, MAPK14, MAPK3, MAPK8, MDM2, MET, MMP9, MTNR1A, MTOR, NOS2, NR1H4, NR1I2, NR1I3, NR3C1, NR3C2, NTRK1, OPRD1, PAK1, PDE2A, PDE4B, PDE4D, PDGFRB, PDPK1, PGR, PIK3CA, PIK3CB, PIK3CD, PIK3CG, PLA2G1B, PPARA, PPARG, PREP, PRF1, PRKCA, PRKCB, PSEN2, PTGER4, PTGS1, PTGS2, PTPN1, PTPN11, PTPN6, RARB, REN, ROCK1, ROCK2, RORA, RORC, RPS6KB1, RXRB, S1PR3, SCARB1, SDHB, SELE, SHBG, SHH, SIGMAR1, SIRT2, SLC10A2, SLC22A6, SLC6A2, SLC6A3, SLC6A4, SLC6A8, SLPI, SRD5A1, STAT3, SYK, TACR1, TACR2, TERT, TKT, TNF, TOP1, TRPV1, TYMS, TYR, VDR, VEGFA
